Gene lists read by software from the paper's tables and supplementary files (Rummagene). Names were converted to human gene symbols, whatever the organism studied; row order is not kept.

Genes (422): AADAT ABCA9 ABHD3 ACOT12 ACP3 ACRBP ACTG2 ADA ADAM29 ADAM8 ADAMTS17 ADAMTS19 ADAMTS6 ADH1C ADORA2A AFF3 AGER AICDA AIM2 AMIGO2 ANKRD33B ANKRD7 AQP3 ARG2 ARHGAP15 ARHGEF38 ARID3B ARMCX2 ASB2 ASF1B ASMT ASPHD2 ATP2A3 ATP6V0A4 ATP6V1C2 AUTS2 BANK1 BATF BBS5 BCAR3 BCAS4 BCL2A1 BCL2L10 BCL3 BCL6 BEST4 BFSP2 BIK BLK BLNK BRI3BP BRSK1 BTBD16 BTLA C3orf52 C4BPB C6orf132 CALCR CARD11 CASQ1 CBLN3 CCDC122 CCDC141 CCDC39 CCDC88A CCL13 CCND3 CCNE1 CCNO CCR10 CCR7 CCR9 CD180 CD19 CD1C CD24 CD37 CD40 CD44 CD48 CD52 CD69 CD70 CD72 CD79A CD79B CD83 CDHR3 CES1 CETP CFAP299 CFAP97D1 CHST2 CLDN3 CNN2 CNR1 CNR2 CNTNAP1 COCH COL2A1 COL8A2 CRACD CRLF1 CRYBA4 CXCR1 CXorf65 CYB5R2 CYP27B1 CYTIP DAPP1 DCLK3 DDX3Y DENND1C DGKA DHRS9 DLX6 DMGDH DNASE2B DSC1 DTX1 DUOX2 DUOXA1 DUSP2 EBF1 EBI3 EDARADD EIF1AY ELL3 EML6 EN1 EPN3 EPO ERAP2 ESR2 ESRP1 ESRP2 EVC2 FADS3 FAM117A FAM149A FAM151A FBP1 FCRL1 FCRL3 FCRL5 FCRLA FCRLB FKBP5 FRMPD1 FUT8 FZD4 GCHFR GCNT3 GEN1 GLI1 GLRX GOLGA6L6 GPC3 GPR174 GPR18 GPR183 GPR3 GPR78 GPX7 GRAP2 GRAPL GRK3 GTSF1L GYPE H2BC14 HAVCR1 HHLA2 HLA-DOB HNF1B HOXA11 HOXA4 HOXB6 HOXC8 HSBP1L1 HTR1F HTR3A HYAL3 ICAM5 IGLL5 IL12B IL12RB2 IL16 IL17RB IL21R IL23R IL2RA IL2RB IL2RG IL7 INHBB IQGAP2 IRAG2 IRF4 ISLR2 ISX ITGAE ITIH1 ITIH3 ITPR1 KATNAL2 KCNA3 KCNA5 KCNAB2 KCNB2 KCNN4 KCNQ5 KIF7 KLHDC7A KLHL1 KLHL10 KLHL14 KLHL6 KLRF1 KRT18 LAX1 LBH LCK LCP1 LDHC LECT2 LGSN LIN28B LINGO2 LRG1 LRIG3 LRP6 LSP1 LTA LY75 MAB21L3 MAN1A1 MAP3K8 MARVELD2 MARVELD3 MB MDFIC MEOX2 MGAM MICB MILR1 MIOX MKRN3 MMP7 MMP9 MOB3A MOV10L1 MPP7 MREG MS4A1 MSC MYO18B MYO7A MZB1 NAPSA NFATC1 NFKBID NIBAN3 NKX2-1 NLGN4Y NR1I2 NR5A1 NRG1 ORM1 OSBPL10 OVOL2 P2RX5 P2RY10 P2RY8 PABPC4L PAGE5 PARP15 PASK PAX5 PCDH12 PCDHB1 PDCD1 PDE6G PDGFD PDLIM1 PHF21B PIGR PIK3C2B PIM1 PIM2 PKDCC PKHD1L1 PLBD1 PLCG2 PLEK PLEKHG7 PMEL PNMA6A PNOC POU2F2 POU2F3 POU4F2 PRDM1 PRDM13 PRELP PRG4 PRKAR2B PRRC2A PRSS12 PTGDR PTGFRN PTGIS PTHLH PTPN18 PTPN7 QPCT RAB11FIP1 RAB15 RAB33A RAC2 RANBP17 RASAL3 RASGRP1 RASGRP2 RASGRP3 RASGRP4 RASSF5 RFTN1 RGS13 RHEX RHOH RHOXF1 RIPOR2 RNF150 RNF183 RP1L1 RPS4Y1 RSPH1 RUNX3 S1PR4 SACK1B SACK1F SEL1L3 SELL SELP SEMA4A SERHL2 SFN SFRP2 SFTA2 SFTPB SHISAL2A SIGLEC15 SIM2 SLAMF6 SLC12A1 SLC15A1 SLC28A3 SLC37A1 SLC38A11 SLCO4C1 SLFN11 SOCS1 SORL1 SOSTDC1 SPI1 SPIC STAG3 STAP1 STAT6 STK17B STON1 SULT1C2 SWAP70 SYT17 TASL TCL1A TEKT2 TFAP4 THBS2 TIMD4 TLR10 TMEM154 TMEM156 TMSB4Y TNF TNFAIP8 TNFRSF13B TNFRSF13C TNFRSF17 TNFRSF9 TOR3A TPM2 TRAM2 TRANK1 TREML2 TRIM31 TRIM54 TRIM63 TSPAN10 TUFT1 TXLNB UGT2B15 UGT2B17 UNC119 UTY VASH2 VNN1 VNN2 VPREB3 WNT10A WNT8B WT1 ZBTB32 ZC3H12D ZFY ZNF107 ZNF296 ZNF318 ZNF528 ZNF560 ZNF90 ZPLD1
Column: Table1.XLSX-S2_Table-S2_Table_The_details_of_119_modules
Caption: Click here for additional data file

Genes (380): ABCD2 ACP2 ACP5 ACSBG2 ADA2 ADAP2 ADM AIF1 ALKBH3 ALOX5 ALX3 ANG ANKRD13B ANKRD18B ANKRD22 AOAH APOBEC3B APOBEC3G APOC1 APOE APOL1 APOL3 APOL6 AQP10 AQP9 ASB12 ASGR2 BAAT BEND5 BIN1 BST1 C16orf54 C1QA C1QB C1QC C1R C1S C1orf162 C2 C3AR1 C9 CALHM6 CAPG CARMIL3 CASP5 CCL18 CCL2 CCL3 CCL4 CCL7 CCL8 CCR5 CCRL2 CD14 CD163 CD1B CD2 CD226 CD247 CD38 CD3D CD3E CD3G CD68 CD7 CD8A CD93 CD96 CEBPA CEBPB CEBPD CELF2 CFD CHI3L1 CHI3L2 CHRNA1 CLDN23 CLEC10A CLEC2B CLEC4A COLEC11 CP CPA3 CPA6 CPM CPVL CR1 CREG1 CRTAM CRYGN CSF2RB CSTA CTSD CTSS CTSW CXCL10 CXCL11 CXCL12 CXCL16 CXCL9 CXCR3 DDC DECR2 DHX58 DPEP2 DPP4 DPYS DRAM1 DSE DTHD1 DTX3L DUSP4 DUSP9 DYSF ECHDC2 EFEMP1 EGR2 ELOVL3 EMP3 EOMES EPSTI1 ETV7 EVI2B F2RL2 FAM20A FAR2 FASLG FBXO6 FCER1G FCGR2B FCGR3B FCGRT FCHO2 FCN1 FGR FOXD1 FOXH1 FPR1 FPR3 FSCN2 FYB1 G0S2 GAA GADD45G GALNT11 GATA3 GBP1 GBP2 GBP3 GBP4 GBP5 GFI1 GFPT2 GIMAP1 GIMAP4 GIMAP6 GIMAP7 GLIPR2 GLUL GNLY GPR171 GPR25 GPX3 GRIN3A GSDME GZMA GZMB GZMH GZMK HAMP HEXB HLA-DQB2 HLA-DRA HLX HMHB1 HMOX1 HPSE HRK HS3ST2 HSD11B1 HSD11B2 HSPA1A HSPA6 HTR3B HVCN1 ICAM1 ICOS IDO2 IFI27 IFI30 IFI44 IFI44L IFI6 IFIT3 IFITM1 IFNG IGFBP6 IGFLR1 IGSF6 IL18 IL18RAP IL1B IL32 IL4I1 INSM2 IRF1 IRF7 ISG15 ITGAM ITGB2 ITK JAKMIP1 KLF14 KLF2 KLHL21 KLHL34 KLRD1 KMO LAG3 LAIR1 LAIR2 LAP3 LGALS1 LGALS3BP LGALS9 LGMN LILRB1 LILRB2 LILRB3 LILRB5 LRRC25 LY6E LY9 MAFB MARCO MC5R MEFV METRNL MGAT4A MGAT5 MGLL MGMT MINDY4 MMP19 MS4A14 MS4A4A MS4A6A MS4A7 MX1 MYO1E MYO1F MYOF NINJ1 NKG7 NLRC4 NOD2 NR1H3 NRN1 NSUN7 NUP210L NUPR1 ODAPH PARVG PEG10 PGLYRP2 PI3 PIK3R5 PLA1A PLA2G1B PLA2G2A PLAAT4 PLAC1 PLAC8 PLAU PLD3 PLS1 PLSCR1 PLTP PLXNC1 POMC PPARG PREX1 PRF1 PROS1 PSAP PSTPIP2 PTGER2 RAB32 RAB37 RAB3GAP2 RAB42 RADX RASSF4 RGL4 RGS2 RNASE6 RNF144B RTP4 S100A8 S100A9 SAMHD1 SAT2 SDSL SECTM1 SELE SELENOM SERPINA1 SERPINB1 SERPINB9 SERPINF1 SERPING1 SESN1 SGK1 SH2D1B SIGLEC8 SIGLEC9 SIRPB2 SIRPG SKAP1 SLAMF7 SLAMF8 SLC16A4 SLC22A2 SLC31A2 SLC38A6 SLC39A2 SLC7A7 SLC9A2 SMPDL3A SNAI3 SNX10 SOAT1 SOD2 SPINK13 SPOCD1 SQOR STAT1 STAT4 SULF2 SUSD1 SYCE1 SYDE2 SYNGR3 TBC1D9 TBX21 TC2N TCIM TCN2 TDRD1 TFAP2C TGFBI TLR1 TLR2 TLR8 TMEM176A TNFAIP2 TNFSF12 TNFSF13 TNFSF13B TNFSF4 TNFSF8 TNNT3 TOX TRAT1 TSPO TTC16 TXNIP TYROBP UBASH3A VAMP1 VAMP5 VAT1 VCAM1 VSIG4 XCL1 ZC3H11D ZC3H12C ZNF660 ZNF683 ZNF80
Column: Table1.XLSX-S2_Table-Unnamed_1
Caption: Click here for additional data file

Genes (46): ABAT ACOX2 ALDH3A1 BAZ2B CBR1 CD9 CDK5R1 COL9A3 CRB3 FAM167A FAM184A FJX1 GAS2 GMPR H4C13 INPP1 ITGA6 KCNJ2 LDLRAD3 MBLAC2 MMP8 MXI1 NDN NDRG4 NTNG2 P2RX7 PLLP PRKACB PRR15L RAD21L1 RALYL RGSL1 SCG5 SCNN1B SH3BGR SLC16A9 SPOCK1 TCFL5 TMEM117 TSPAN7 TST XYLT1 ZCCHC24 ZNF30 ZNRF3 ZPBP
Column: Table1.XLSX-S2_Table-Unnamed_2
Caption: Click here for additional data file

Genes (12): ANXA13 ENTPD2 GDAP1L1 GYG2 H2BC9 PCDHB15 PEBP4 RASGEF1C RGN SAMD11 SHISA7 SNORC
Column: Table1.XLSX-S2_Table-Unnamed_3
Caption: Click here for additional data file

Genes (124): ACTL6B ADCYAP1 ADRB1 AGBL1 ALDH1A3 AMPH ATP1A3 BMPER C12orf56 CCKBR CDH18 CELF5 CHD5 CHGB CPLX2 CREG2 CRYM CYP24A1 CYP4Z1 DMBX1 DMRT1 DNAAF8 DNM1 ECEL1 ENTPD3 ENTREP2 ERVMER34-1 FAM110B FAM133A FBP2 FETUB FGF9 FRMPD4 GABRA1 GABRD GABRG2 GABRG3 GJB6 GOLM1 GPR12 GPR22 GPR27 GPR83 GRIA3 HOATZ HPCAL4 HTR2A ITGAD KCND2 KCNS2 KRT222 LARGE1 LHCGR LNX1 LRFN5 LRRN3 MACROD1 MAGEL2 MAST1 MORC1 MRAP2 MYT1L NALF1 NEFL NEFM NEGR1 NEUROD1 NEUROD2 NGB NGEF NRSN1 NSG2 OLFM1 PAK3 PCP4 PENK PHOSPHO1 PHYHIP PPFIA4 PPL PRSS1 PVALB QRFPR RAB3A RAB3C RAET1E RGS17 RGS4 RGS7 RIT2 RPRML RTN4RL1 SCGN SCN4B SDS SERPINB2 SERPINI2 SERTM1 SHANK1 SIX3 SLC17A7 SLC1A6 SLC32A1 SLC8A2 SNAP25 SNCB SRRM4 ST8SIA3 STMN2 SYN2 SYP SYT13 SYT4 SYTL5 TAC1 TAFA1 TERB1 TMEM130 UNC5A VIP VSNL1 WIF1 WSCD2 ZNF154
Column: Table1.XLSX-S2_Table-Unnamed_4
Caption: Click here for additional data file

Genes (108): ADAMDEC1 ADAMTS12 ALOX15B AREG ASIP BGN BIRC7 C5AR1 CCL15 CCN1 CCN2 CCR8 CD200R1 CD40LG CLC CLCF1 CLEC4C CLEC4E COL15A1 COL1A1 COL4A1 COL4A4 COL5A2 COL6A2 CRABP1 CSF3 CTHRC1 CXCL13 CXCL6 CYP2S1 CYP4F22 DCN DDX4 DKK2 DNAJC5B EGFLAM ENDOU ENPEP EYA2 FAP FBLN2 FN1 FNDC1 GJB2 GPNMB GPT2 GPX8 HSPG2 HTRA4 ICAM4 IGFBP2 IGFBP3 IGFBP4 IL1R2 IL21 IL3RA IL6 IL7R INHBA ITGBL1 KCNK9 KCTD19 KIAA1210 KLRB1 KRT6A LAMB1 LAMP3 LGALS2 LOXL1 LRRC36 LXN LYZ MCTP1 MGP MTTP MXRA5 NCEH1 NNMT OSR1 PCOLCE PKD2L1 PLA2G2D PLA2G7 PLVAP RARRES1 RGPD1 RGS1 RIPOR3 S100A12 SERPINE1 SERPINH1 SLC2A14 SPR ST6GALNAC5 STEAP1 SULF1 TEX14 TIMP1 TMPRSS4 TNFAIP6 TNFRSF11B TNFRSF4 TPSD1 TREM1 TSPAN13 TWIST1 XIRP1 ZNF713
Column: Table1.XLSX-S2_Table-Unnamed_5
Caption: Click here for additional data file

Genes (158): AEN AFF2 AIFM1 ARL14 ATF5 AURKB BACH2 BATF3 BCL11A BCL2 BEND4 BMF BRCA2 BUB1B C12orf75 CABYR CCHCR1 CDC45 CDC6 CDCA2 CDCA3 CDCA4 CDCA7 CDCA8 CDK1 CDKN3 CENPA CENPM CHP2 CKS2 COL16A1 DCPS DERL3 DIO3 DLGAP5 DNMBP DTL DYNC2I2 E2F5 EPOP ESPL1 EXO1 FAM90A1 FANCA FILIP1L FUCA1 GALNT14 GMDS GMNN GNB3 GOLGA8A GOT2 GTSF1 GUCA1A GUCY2C H1-3 H1-5 H3C3 H4C11 HASPIN HILPDA HOXA5 HOXA6 HOXA7 HOXC4 HSF2BP IL10 IL19 ISL2 ITGB1BP2 KIAA1755 KIF2C KIFC1 KNTC1 KRT5 LMNB1 LRRC32 MAP1LC3C MCM10 MCM2 MCOLN2 MIXL1 MMP1 MMP10 MOCOS MTFP1 MYB MYBL2 MYOCD N4BP3 NCAPH NDC80 NEIL3 NUP210 OIP5 ONECUT1 OR51E1 OR51E2 ORC1 OSGEP OTUD5 PBK PDGFC PDGFRL PLAGL1 PLEKHG6 PLK1 PMM2 PNP POC1A POLE2 PRG2 PRKCD RASSF6 RCC1 RDM1 RFC3 RHEBL1 RIBC2 RPL39L RTKN2 SERPINA9 SERTAD2 SETD1A SGPP2 SKA1 SKA3 SLC25A19 SLC27A2 SLC35F2 SLC41A2 SLC43A3 SLC7A6 SLC9A7 SPC25 SPINT1 SRMS STYK1 SYK TACC3 TAF12 TAF4B TAS2R41 TCF19 TEDC2 TG TK1 TP53 TPX2 TRIP13 TTK UBE2C USF1 VRK1 WDR76 ZDHHC23 ZPBP2 ZWINT
Column: Table1.XLSX-S2_Table-Unnamed_6
Caption: Click here for additional data file

Genes (81): ACADM ALDH5A1 C1D C7orf57 CAPN14 CD58 CENPI CENPK CEP55 CHAC2 CIP2A DBF4 DCK DEPDC1B DLEU7 E2F7 E2F8 EHHADH EHMT1 EMID1 ERCC6L FAM111B FBXO17 GALR2 GGH GRHL1 GRIN3B GRK7 HELLS HERPUD1 HSH2D HTR1D IGSF22 IL12A INHBE INMT KBTBD8 KIF11 KIF18A KIF24 KREMEN2 LRRK2 LYLDT1 LYPLA1 LYVE1 MVD NHERF2 NOS1AP NOXO1 NUDCD1 NUF2 ORC6 OSR2 PAN3 PAX9 PIGW PMAIP1 PTGFR PYGO1 RAD51AP1 RBIS RMI2 RRAS2 SHCBP1 SLC23A1 SLC6A16 STK38L TAMALIN TLE2 TMSB15B TRPV4 TSPAN18 TTF2 USP44 VIT WDR87 ZNF165 ZNF367 ZNF776 ZNF804A ZSWIM9
Column: Table1.XLSX-S2_Table-Unnamed_7
Caption: Click here for additional data file

Genes (74): ABCA7 ACCS AFMID ARHGAP17 ARID5A ARSL C1QTNF9 CCDC68 CD86 CDH12 CDKN1A CPNE5 CXXC1 DOCK2 ENTPD1 ETV6 FAM9A FBLN7 FBXO16 GRAMD1B HCK HPDL HTR2B INPP5F KCNMB3 KIAA0040 LGALS12 LHX9 MAMDC4 MAP4K2 MC4R MCM5 MIF MPEG1 MRM3 MSX1 NFKBIE NUDT1 OAS1 PCK1 PCNT PKIG PLEKHO1 PRCC PUS1 RAD54L RCSD1 RRP9 RTL3 RWDD2B SDC4 SLC15A3 SLC43A1 SNX29 SPAG4 SPAG5 ST3GAL1 SYCP2L TBX20 TIPIN TLCD1 TLR9 TMEM38A TRPM4 TSTD1 TYW3 U2AF1L4 UBE2S VWCE WASHC1 ZFAT ZNF324 ZNF511 ZNF581
Column: Table1.XLSX-S2_Table-Unnamed_8
Caption: Click here for additional data file

Genes (43): ABCA12 ABRAXAS1 BACE2 CD200 CD74 CORO1A CXorf58 DAND5 DDIT4 DOCK10 FXYD5 GNG11 GPAT2 HLA-B HLA-DMA HLA-DMB HLA-DPA1 HLA-DRB1 HLA-F HLA-G ISG20 LANCL3 LAPTM5 LEFTY1 LPCAT1 LRFN1 LRRC17 LSM2 MICAL1 POLM PSMB8 PXT1 SH3BP5 SLC36A1 SLC39A11 SLC6A20 TNFRSF1B TOX2 TXNDC11 UCN WDR81 WWC3 XK
Column: Table1.XLSX-S2_Table-Unnamed_9
Caption: Click here for additional data file

Genes (26): ANKRD36B CRTC2 GARIN1A GNG8 GPR160 GRHPR ILF2 IRF8 MRPL12 MYC MYO5C NOPCHAP1 ODC1 PCGF1 PDCD2L PEX6 PI4K2B RPF2 RSPH9 SLBP SPINT2 STOML2 TBC1D8 UBE2T UQCC2 ZNF85
Column: Table1.XLSX-S2_Table-Unnamed_10
Caption: Click here for additional data file

Genes (29): AHR CLCN1 CNTF CRHBP DAPL1 DCDC2 DMP1 DPM1 EPHA6 GAS2L2 GYS2 IL1A LBR LRRC31 MNDA MTRF1 MYH2 MYLK2 OMA1 PKD1L1 PON3 RAG1 REDIC1 SCGB2A2 SLC2A4 SPATA31H1 TCERG1L WWC2 ZNF83
Column: Table1.XLSX-S2_Table-Unnamed_11
Caption: Click here for additional data file

Genes (39): ARHGAP9 CD27 COTL1 CRIP1 CTSZ DOK3 ELF4 FERMT3 FES H1-2 H2BC12 H2BC17 H2BC5 ICAM3 IKBKE ITGB7 MAP4K1 MYO1H NCF1 NLRC3 PBX4 PTPN6 RASAL1 RHOBTB2 RILPL2 S100A4 SH3TC1 SHISA3 SIGLEC10 SLC2A5 SLC2A6 SLC47A1 STAC3 TBC1D10C TMC8 TRAF3IP3 TSPAN33 TUBB6 ZAP70
Column: Table1.XLSX-S2_Table-Unnamed_12
Caption: Click here for additional data file

Genes (15): BCL7A CCND2 CHAT HOXA2 IGSF10 KCNJ1 MME MYBL1 MYO3B NMU OCA2 S100Z S1PR2 VEGFD ZNF256
Column: Table1.XLSX-S2_Table-Unnamed_13
Caption: Click here for additional data file

Genes (236): AADAT ABCA9 ABHD3 ACP3 ACTG2 ADAMTS17 ADAMTS19 ADAMTS6 ADORA2A AFF3 AICDA AMIGO2 ANKRD7 AQP3 ARG2 ARHGAP15 ARMCX2 ASB2 ASF1B ASMT ASPHD2 ATP2A3 ATP6V0A4 AUTS2 BANK1 BBS5 BCAR3 BCAS4 BCL2L10 BCL6 BEST4 BFSP2 BIK BLK BLNK BRI3BP BRSK1 BTBD16 C3orf52 CALCR CARD11 CBLN3 CCDC141 CCDC39 CCDC88A CCL13 CCNO CCR10 CCR7 CD19 CD1C CD37 CD40 CD52 CD69 CD70 CD79A CD79B CDHR3 CFAP299 CFAP97D1 CNR1 CNR2 CNTNAP1 COCH COL8A2 CRYBA4 CXorf65 CYTIP DCLK3 DGKA DHRS9 DMGDH DTX1 DUOXA1 DUSP2 EBF1 EBI3 ELL3 EML6 EN1 EVC2 FADS3 FAM117A FAM151A FBP1 FCRL1 FCRL3 FCRLA FZD4 GCHFR GLI1 GLRX GPR174 GRAPL GTSF1L H2BC14 HAVCR1 HLA-DOB HNF1B HOXA11 HOXA4 HSBP1L1 HTR1F HTR3A ICAM5 IGLL5 IL12B IL16 IL17RB IL23R IL2RA IL2RB IQGAP2 IRAG2 IRF4 ITGAE ITPR1 KATNAL2 KCNA5 KCNB2 KCNN4 KCNQ5 KLHDC7A KLHL1 KLHL14 KLHL6 KLRF1 LAX1 LECT2 LIN28B LINGO2 LRIG3 LRP6 LY75 MAB21L3 MAN1A1 MAP3K8 MARVELD2 MB MDFIC MEOX2 MICB MILR1 MIOX MKRN3 MOB3A MOV10L1 MREG MYO7A MZB1 NAPSA NFATC1 NFKBID NIBAN3 NR1I2 OSBPL10 P2RX5 P2RY10 P2RY8 PAGE5 PASK PAX5 PCDHB1 PDCD1 PDGFD PDLIM1 PIGR PIK3C2B PIM1 PKHD1L1 PLCG2 PLEKHG7 PNOC POU2F2 PRDM1 PRELP PRKAR2B PTGDR PTHLH PTPN7 RAB11FIP1 RAB15 RANBP17 RASGRP1 RASGRP2 RASGRP3 RHEX RHOH RHOXF1 RIPOR2 RNF150 RNF183 SACK1F SEL1L3 SELL SELP SEMA4A SFN SFRP2 SFTPB SLC12A1 SLFN11 SORL1 SOSTDC1 STAP1 SWAP70 TASL TCL1A TEKT2 TFAP4 TLR10 TMEM154 TMEM156 TNFRSF13B TNFRSF13C TNFRSF17 TNFRSF9 TPM2 TRAM2 TRANK1 TREML2 TRIM31 TUFT1 UNC119 VASH2 VPREB3 WNT10A WNT8B ZBTB32 ZC3H12D ZNF107 ZNF296 ZNF318 ZNF560 ZNF90
Column: Table1.XLSX-S2_Table-Unnamed_14
Caption: Click here for additional data file

Genes (123): ACOT12 ACRBP ADA ADAM8 ADH1C AGER AIM2 ANKRD33B ARID3B BATF BCL2A1 BCL3 BTLA CCDC122 CCND3 CCNE1 CD180 CD44 CD48 CD72 CD83 CES1 CETP CNN2 CRACD CYB5R2 CYP27B1 DAPP1 DENND1C DUOX2 ERAP2 ESR2 FAM149A FCRL5 FCRLB FKBP5 FUT8 GCNT3 GEN1 GOLGA6L6 GPC3 GPR18 GPR183 GPX7 GRAP2 GRK3 HHLA2 HYAL3 IL21R IL2RG IL7 INHBB ISLR2 KCNA3 KCNAB2 KLHL10 LBH LCK LCP1 LDHC LRG1 LSP1 LTA MGAM MMP7 MMP9 MS4A1 MSC MYO18B NRG1 PABPC4L PARP15 PCDH12 PDE6G PHF21B PIM2 PLBD1 PLEK PNMA6A POU4F2 PRG4 PRRC2A PRSS12 PTGFRN PTPN18 QPCT RAB33A RAC2 RASAL3 RASGRP4 RASSF5 RFTN1 RGS13 RP1L1 RSPH1 RUNX3 S1PR4 SERHL2 SFTA2 SHISAL2A SIM2 SLAMF6 SLC37A1 SLC38A11 SOCS1 SPI1 SPIC STAG3 STAT6 STK17B STON1 SULT1C2 THBS2 TIMD4 TNF TNFAIP8 TOR3A TRIM63 TXLNB VNN1 VNN2 ZNF528 ZPLD1
Column: Table1.XLSX-S2_Table-Unnamed_15
Caption: Click here for additional data file

Genes (13): CASQ1 CCR9 DNASE2B GYPE ITIH1 ITIH3 NR5A1 ORM1 PMEL SIGLEC15 TSPAN10 UGT2B15 UGT2B17
Column: Table1.XLSX-S2_Table-Unnamed_16
Caption: Click here for additional data file

Genes (32): ARHGEF38 ATP6V1C2 C6orf132 CHST2 CLDN3 COL2A1 DLX6 DSC1 EDARADD EPN3 EPO ESRP1 ESRP2 FRMPD1 HOXB6 HOXC8 IL12RB2 KRT18 LGSN MARVELD3 MPP7 NKX2-1 OVOL2 POU2F3 PRDM13 PTGIS SACK1B SLC28A3 SLCO4C1 SYT17 TRIM54 WT1
Column: Table1.XLSX-S2_Table-Unnamed_17
Caption: Click here for additional data file

Genes (326): A2ML1 ABCA8 ABCG2 ACVR1C ADAMTS18 ADRB2 AGT ANGPTL4 ANKRD18A ANKRD65 ANO10 ANO4 APCDD1L APLNR APLP1 APOBR AQP1 ARC ARNT2 ARSF ART3 ASTN1 ATOH1 ATP10B ATP1B2 BAALC BAIAP3 BCAS1 BDKRB2 BEX1 BEX5 C16orf89 C1orf87 C3 C6 CA10 CA14 CA4 CADM3 CALML6 CAPN9 CARNS1 CCL24 CCN5 CD207 CD5L CDH5 CEACAM8 CEP15 CFAP107 CFAP276 CFI CFTR CH25H CHADL CHL1 CHRM5 CLCA2 CLCA4 CLCN4 CLDN16 CLDN5 CLDN7 CLU CLVS1 CMTM5 CNDP1 CNN1 CNTNAP4 COL10A1 CORO2B COX6A2 CPB1 CPNE6 CPT1C CPZ CRYAB CST3 CTNNA2 CTNNA3 CUZD1 CX3CR1 CYP4F12 DCHS1 DDIT4L DDR1 DIRAS2 DMRT2 DNALI1 DNER DOK5 DUOX1 DUSP5 ECRG4 ENHO ENKUR ENPP6 ENTHD1 EPCAM EPHX1 EPHX2 EREG FABP7 FAIM2 FAM107A FAM131C FAM24B FGF1 FGF20 FGFR2 FHOD3 FIBIN FLNC FOLH1 FOLR1 FOSL1 FXYD4 FXYD7 GABRA2 GABRB2 GAL3ST1 GAP43 GAS2L1 GFAP GJB1 GLDC GLT1D1 GNG7 GPD1 GPM6B GPR158 GPR17 GPR88 GPRASP3 GREM1 GRM3 H1-0 HAPLN2 HEPACAM HHATL HHIP HHIPL1 HOXC9 HP ID4 IGSF11 IRAG1 IRX1 ITM2C JAM2 JOSD2 JPH3 KCNH1 KCNK13 KCNMB1 KCNMB4 KHDRBS3 KIF21A KIF5A KISS1R KLHL4 KLK6 KLRC4 LAMB2 LARP6 LDB3 LGI3 LGI4 LHPP LHX2 LIX1 LMO2 LRP1B LRP4 LRRC3B LRTM2 LTF MAB21L4 MAG MAGEC3 MAGEE1 MAL MAOB MAP1B MDK MEOX1 MLC1 MLIP MOBP MOCS1 MOG MPP2 MRAS MT3 MYBPC1 MYL11 NACC2 NCAM1 NCAN NECAB1 NEFH NES NFIX NKX6-1 NKX6-2 NLRP4 NNAT NPY2R NR4A3 NRCAM NTM NTSR2 NXPH1 NXPH3 OLFM4 OLFML2A OPALIN OR7A5 OTOS OTX1 PAMR1 PCDH10 PDIA2 PDK4 PELI3 PGBD5 PHACTR3 PIPOX PKDREJ PLP1 PLXNB3 POU3F3 PRKCZ PRR18 PTPRN PXK RAMP1 RASD1 REPS2 RIN2 RNF112 RTL5 RYR3 S100A1 S100B SCG2 SCIN SCN1B SCRG1 SDC3 SEC14L5 SELENON SELENOP SERPINA3 SFTPD SGK2 SH3TC2 SHC4 SHISA4 SIGLEC11 SLC13A3 SLC1A3 SLC24A2 SLC26A9 SLC27A6 SLC35F1 SLC5A11 SLC5A2 SLC6A14 SLC6A3 SLC7A14 SLCO2A1 SOX10 SP5 SPAG17 SPMIP6 SPSB1 SRGAP3 SRPX STBD1 STC1 STMN4 SYNC SYNM SYT11 TAFA4 TAFA5 TCEAL2 TDRD6 TF THBS4 TLL2 TMCC3 TMEM125 TMEM139 TMEM151A TMEM61 TMT1B TP53TG5 TPD52L1 TPPP TPPP3 TREM2 TREML1 TRH TRIM9 TRPC5 TTC9 TTYH1 TTYH2 TUBB2B TUBB4A UCN2 UMODL1 USH1C VMO1 VRTN WNT1 ZBTB16 ZIC2 ZNF488 ZNF521 ZNF536 ZNF618 ZNF835 ZSCAN2
Column: Table1.XLSX-S2_Table-Unnamed_18
Caption: Click here for additional data file

Genes (290): AASS ACTN2 AGPAT4 AK5 AKAP19 AKR1C3 ALCAM ALDH2 ALDOC AMOTL2 AMPD1 ANK2 ANKRD29 APOC2 APOD APP AQP11 ARHGAP21 ARHGAP22 ARHGAP39 ARMC3 ARRDC4 ARSI ASPHD1 ATP8A1 ATP9A AXL B3GALT2 B3GAT1 BACE1 BAMBI BARX1 BCAR1 BEST1 BHLHE41 BOK C1orf54 C20orf96 C2CD4A C9orf57 CA2 CACNA2D1 CAMK2N1 CAMK4 CAPN3 CCDC42 CCDC85A CCDC9B CCL22 CCL28 CDC14B CDC42BPB CDC42EP2 CDKN1C CDR2L CHN2 CHST6 CILP2 CLDND1 CLIP2 CLIP4 CLMN CLTCL1 CMTM8 CNP CNRIP1 CPEB1 CPS1 CRISPLD1 CRYL1 CSF1R CSRP1 CSRP2 CST1 CTH CTSO CTTNBP2 CUEDC1 CXADR CXCL14 CYP27A1 CYP2J2 DAAM2 DBNDD2 DIP2C DLG2 DNAAF9 DOCK4 DOCK5 DOCK7 DPYSL2 DPYSL3 DPYSL5 DSCAML1 EDN2 EFS EHD3 EML1 ENPP2 EPB41L2 EPB41L3 ESM1 F13A1 F3 FAM110C FAM162B FAM163A FCGR3A FCN3 FERMT2 FIS1 FMNL2 FNDC4 FOLR2 FOXA3 FOXC1 FRMD5 FSCN1 FTH1 FYN GAL3ST4 GASK1B GCGR GH1 GNAI1 GNMT GPIHBP1 GPR143 GRHL3 GSTM1 GSTM2 H2AC16 H2BC3 HES6 HESX1 HLF HOXC6 HSPA2 HTRA1 IL33 IP6K3 ITGAX ITM2A KBTBD11 KCNH8 KCNJ10 KIF1A KIF5C KLF5 KLHL32 LDLRAP1 LPAR1 LPAR6 LPL LRP2 LRP2BP LRRC39 LRRC4C LSR LST1 MAMDC2 MARCKSL1 MBOAT2 MEST MIX23 MPO MS4A15 MT1E MT1F MT1G MT1H MT1M MYH7B MYO6 NACA2 NALCN NDRG1 NECTIN4 NEURL3 NGFR NPB NQO1 NR2E1 ODAD4 OSBPL1A OSGIN1 PABPC5 PADI2 PAQR6 PAQR8 PCDHA1 PFN2 PHOX2B PIK3C2G PIR PKP4 PLA2G4C PLCH2 PLEKHA1 PLEKHH1 PLXDC2 PMFBP1 PON2 PPM1J PPP1R14A PPP2R2B PRAM1 PRPH PRRG1 PRTFDC1 PSRC1 PTGDS PTPN13 PTPRH PYGL QKI QPRT RAB40B RAPGEF5 RARRES2 RASGEF1A RBP7 RCAN2 REEP6 RETREG1 RGL1 RHCG RHOBTB1 RHOU ROGDI S100A16 SALL1 SCD SELENOW SERINC5 SERPINI1 SHROOM4 SLAIN1 SLC12A8 SLC18A1 SLC30A3 SLC44A1 SLC48A1 SLC6A1 SLC6A12 SLC6A15 SLCO2B1 SORT1 SOX8 SPART SPP1 SRCIN1 SVIP SYMPK TBC1D12 TBC1D8B TCHH TCL1B TIAM1 TLCD5 TLR7 TM6SF1 TMC7 TMEM100 TMEM144 TMEM163 TMEM17 TMEM98 TMOD2 TMPRSS5 TNFSF15 TOGARAM2 TP53INP2 TPRN TRIM2 TSPAN11 TTLL7 TUBA1A UGT8 USP54 VWA5A WASF3 WDR64 ZBTB7C ZDHHC11 ZDHHC9 ZMYND15 ZNF177 ZNF404 ZNF415
Column: Table1.XLSX-S2_Table-Unnamed_19
Caption: Click here for additional data file

Genes (101): ABCA13 ABCG1 ACVR1 ADAM9 ADAMTS16 ANXA4 ARHGAP42 ATP1B1 AVPR1B BBS10 C11orf96 CCDC102B CCL21 CCNE2 CD302 CELA1 CIMAP1C COLEC10 CPOX CST6 CYBRD1 CYFIP1 DHRS3 DNAI2 DPY19L3 EPS8 ETFRF1 EVI2A F2 FNDC11 FOS FOSB FOXD4 FSIP1 GCA GCM1 GIMAP2 GNB4 GPR87 H2BC13 H4C9 HEG1 IFIT1 IFIT2 IFIT5 IFNB1 IL11 IL26 IL27 IL36R IRF2BPL ITGAV ITM2B JSRP1 JUN KAT2B KCTD12 LACC1 LACTB2 LAMP2 LEMD1 LIPA LRP11 LRRC56 LY96 LYPLAL1 LYST MAGEA9 MPP4 MTMR6 NEK7 OTP POLI PPP1R14D PROC PRSS35 RAB31 RAI14 RGS18 RNF11 RUFY3 SCEL SERINC1 SGMS1 SLC10A1 SPARCL1 ST8SIA2 TAF13 TAS2R50 TCEAL4 TIMP2 TMEM170B TMPRSS11B TMPRSS12 TSLP TUBB2A UBQLNL UPK1A ZNF302 ZNF497 ZNF559
Column: Table1.XLSX-S2_Table-Unnamed_20
Caption: Click here for additional data file

Genes (74): ANKRD6 ARMCX1 ATP8B4 BEX2 BEX3 BEX4 BMAL1 BNIP3 C5orf47 CA3 CCDC24 CHN1 CNN3 CPE DACT1 DNAAF11 EDNRB ELOVL4 EPDR1 FSTL5 FXYD1 GJA1 GPBAR1 GPR146 GPR34 GPRASP1 GRPR HBA1 HBB HBD HEATR4 HERC5 ID1 ID3 IFNE IL17B KLRC1 LRRC19 MANSC1 MBOAT1 MCOLN1 MRC1 MYH3 NAP1L2 NAP1L3 NBL1 NELL2 NPTX2 NT5M PF4 PLA2G4A PLK2 PMEPA1 PNMA8A PPBP PRAF2 RPA4 RTN1 S1PR1 SFRP4 SLC16A14 SLC2A10 SLPI SPRED1 SPRY2 SYCE2 TCEAL9 TEAD4 TMEM158 TPST1 TXNRD3 WLS ZIK1 ZNF284
Column: Table1.XLSX-S2_Table-Unnamed_21
Caption: Click here for additional data file

Genes (72): ABCD2 ACSBG2 ANKRD13B APOBEC3G BAAT C2 CASP5 CCL3 CCL4 CD38 CD3D CD3E CD3G CD8A CD96 CLEC10A CLEC2B COLEC11 CPA3 CPA6 CTSW CXCL10 CXCL9 DECR2 DPP4 DTHD1 EOMES EPSTI1 F2RL2 FASLG GATA3 GPR171 GZMA GZMK HLA-DQB2 ICOS IFNG IL1B IL32 ITK KLRD1 KMO LAIR2 LILRB3 MEFV NKG7 NSUN7 NUP210L PEG10 PRF1 PSTPIP2 RGL4 SECTM1 SIRPG SLC22A2 SLC39A2 SNAI3 SNX10 STAT1 STAT4 TBX21 TC2N TNFSF4 TNFSF8 TNNT3 TOX TRAT1 TTC16 UBASH3A VCAM1 XCL1 ZNF80
Column: Table1.XLSX-S2_Table-Unnamed_22
Caption: Click here for additional data file

Genes (46): ADAP2 ALOX5 ANKRD18B ASB12 C1QA C1QB C1QC C3AR1 CHI3L1 CHI3L2 CHRNA1 CLEC4A CP CREG1 DTX3L DYSF ETV7 FGR GALNT11 GBP3 GIMAP4 GIMAP6 GPX3 IFIT3 ISG15 LAP3 LGALS9 LGMN MGAT4A MX1 PIK3R5 PLA1A PLA2G2A PLAAT4 PROS1 RGS2 RTP4 SAMHD1 SLC31A2 SOD2 SPOCD1 SYDE2 TLR2 TSPO VAMP5 VSIG4
Column: Table1.XLSX-S2_Table-Unnamed_23
Caption: Click here for additional data file

Genes (29): CALHM6 CCL7 CCR5 CD163 DSE FAM20A FCGR2B GADD45G GZMB GZMH HRK HSD11B1 IDO2 IRF1 KLF2 LILRB1 NLRC4 NRN1 NUPR1 PARVG PLXNC1 PTGER2 S100A8 S100A9 SERPINA1 SERPINF1 SERPING1 SYCE1 TFAP2C
Column: Table1.XLSX-S2_Table-Unnamed_24
Caption: Click here for additional data file

Genes (71): ADA2 AIF1 AOAH APOE BIN1 C1orf162 C9 CCL2 CD14 CD1B CEBPD CFD CPM CPVL CXCL12 DPEP2 DPYS EMP3 FAR2 FBXO6 FCER1G FCGR3B FCGRT FCHO2 FPR1 FYB1 G0S2 GFPT2 GLIPR2 GLUL HAMP HLA-DRA HMOX1 HSPA6 HTR3B IFI27 IFITM1 IGFLR1 IRF7 ITGB2 JAKMIP1 LAIR1 LGALS3BP LY6E MAFB MGAT5 MGLL MS4A4A MS4A6A MS4A7 MYOF NINJ1 PI3 PLA2G1B PLAC1 PLS1 PLTP POMC PREX1 PSAP RADX RASSF4 SELENOM SGK1 SLC7A7 SULF2 TLR1 TMEM176A TNFSF13 TYROBP VAT1
Column: Table1.XLSX-S2_Table-Unnamed_25
Caption: Click here for additional data file

Genes (29): ADM ALKBH3 AQP10 CEBPA CEBPB CRYGN CTSD CXCL16 GAA GSDME HEXB HLX HSPA1A IGFBP6 INSM2 ITGAM KLHL21 MC5R METRNL PLAC8 PLD3 RAB3GAP2 RNASE6 SAT2 SDSL SESN1 SPINK13 SUSD1 TXNIP
Column: Table1.XLSX-S2_Table-Unnamed_26
Caption: Click here for additional data file

Genes (33): ANKRD22 APOL1 APOL3 BEND5 CCL8 CD2 CD247 CD7 CRTAM CXCL11 DDC DUSP4 EVI2B GBP1 GBP2 GBP4 GBP5 GIMAP7 GNLY HPSE IFI44 IFI44L IFI6 LAG3 LILRB2 LY9 NOD2 SERPINB1 SERPINB9 SIRPB2 SKAP1 SYNGR3 VAMP1
Column: Table1.XLSX-S2_Table-Unnamed_27
Caption: Click here for additional data file

Paper: PMC9428130 (part 1 of 3)
